Paper: PMC10122627
Source: Rummagene, which extracts columns of genes from supplementary tables. Genes are given as human symbols even where the study used another organism, and not in the table's order.

Column: 12035_2023_Article_3255.nxml--Gene; 12035_2023_3255_MOESM1_ESM.xlsx-Supplementary_Table_1-Unnamed_3
Caption: over-representation of CACNA1x missense variants in HM compared to controls. As shown in Table **2**  Missense variant burden in the discovery cohort consisting of Australian cases and gnomAD controlsCACNA1ACACNA1BCACNA1CCACNA1DCACNA1ECACNA1GCACNA1HCACNA1I
Genes (8): CACNA1E, CACNA1B, CACNA1A, CACNA1H, CACNA1G, CACNA1D, CACNA1C, CACNA1I
